Paper: PMC3109587
Gene lists read by software from the paper's tables and supplementary files (Rummagene). Names were converted to human gene symbols, whatever the organism studied; row order is not kept.

Column: bcr2827.nxml--Gene
Caption: RNA samples were used to generate labeled cRNAs, which were hybridized to human U133 Plus**2**  Tamoxifen Insensitive genes Repressed by the Apo-ER -> Apo-RARα AxisUBL3SLC7A11KIAA0652PHLDB1CCNT2STX3CLN8UBXN10PVRTNFRSF10AFLJ31958C18orf25TAPBPADAM17HCP5DISC1SP100AASSHLA-GHLA-BRSAD2SGSM3HLA-JSESN1ANO10SAMD9FLJ13197PGLSLMO3DNAJC21SETD2ZNF24TTLL11ZNF544
Genes (34): SHROOM1, SLC25A36, LGALS3BP, ALOX5, SELL, EIF5A2, RTP4, TTC9, ARHGAP1, FLCN, CCPG1, CDKN1A, CTSS, MAP1B, RNF38, BAZ2A, CP, SP110, ABLIM1, CEACAM6, MALL, CNOT4, CEACAM5, SETD5, PLXNA2, GPR158, INIP, MUC20, FAM186A, LYPD1, ABHD2, IFI44, HLA-C, IFI44L

Column: bcr2827.nxml--Gene_1
Genes (30): UBXN10, LMO3, HLA-B, TAPBP, ATG13, PVR, ADAM17, SP100, SESN1, STX3, PHLDB1, SAMD9, ZNF24, CLN8, ZNF544, HLA-G, AASS, DISC1, DNAJC21, UBL3, SGSM3, PGLS, ARK2N, SETD2, ANO10, SLC7A11, TNFRSF10A, TTLL11, CCNT2, RSAD2
